Paper: PMC11368688 (part 9 of 34)
Source: Rummagene, which extracts columns of genes from supplementary tables. Genes are given as human symbols even where the study used another organism, and not in the table's order.

Column: mmc3.xlsx-RPE_biological_process-Unnamed_559
Genes (53): AKAP8L AP1M1 APP BCKDK CCAR2 CFL2 CKAP4 CLTC CREB1 CSTB CTNNB1 CTSH CYP2U1 DBNL DHX9 EEF2 EXOSC8 FARP1 FASTKD4 HAAO HSP90AA1 HSPB1 ILF2 INSR LIN7A MBP MIF MYH9 MYO7A NDUFV2 NME1-NME2 PARK7 PDS5B PLPP3 PRKCD PRPS2 RCN1 RPA1 RPL30 RPLP2 SARNP SART3 SEC63 SF3B1 SPCS3 SRP54 SRSF1 TACC1 TCIRG1 UBXN6 USP39 WDR5 YWHAZ

Column: mmc3.xlsx-RPE_biological_process-Unnamed_560
Genes (55): AASS ADNP AKR1B1 ALDOA AP2M1 APRT ATP1B1 ATP6AP1 BGN CAMK2A CTR9 DAB2IP DCLK2 DHCR24 EIF4H ELN FBLN5 FIP1L1 GAPDH GLYR1 GSTP1 HIP1 HPRT1 IDH1 IWS1 MAPK1 MMP14 MTHFD1 NUP37 PLCD1 POR PPP2CB PPP2R5D PRDX2 PRKDC PRPF3 PTK2B RBM14 RFC2 RPL30 SCRN1 SEC62 SHMT2 SNX12 SRSF1 SRSF5 STIM1 TARS1 TGFB1I1 TSN VPS4A WDR33 WDR77 XRCC5 YWHAH

Column: mmc3.xlsx-RPE_biological_process-Unnamed_561
Genes (54): ABCC1 ADK AP1M1 AP2A1 AP2B1 ATIC ATP6AP2 BAX CAPN1 CDC50A CST3 DDR2 DDX39B DNM1L EPB41 EXOSC4 EXOSC8 FLNA G6PD GNPDA2 GPS1 GSS HNRNPD HSP90AB1 JAM3 KRT17 L2HGDH MAT2B MBP MTHFD1L MYH9 NASP NME1 NOG PAF1 PAK2 PARK7 PARVA PMPCB POLR2G PYGM QKI QPRT RBM15B RBM17 RTN4 SIN3A SLC4A4 SMARCE1 SULF1 THOP1 UBR5 UGGT1 ZMYND8

Column: mmc3.xlsx-RPE_biological_process-Unnamed_562
Genes (55): ADSS2 AGL ANXA2 BDH2 CEND1 CLU CNDP2 CPSF1 CSTF3 CTSZ CYP1B1 CYRIB DPYSL2 ERO1A EXOSC2 FBN1 GDI1 GFM1 GSTP1 HDHD5 HNRNPL HNRNPLL HNRNPUL1 HSP90AA1 IDH1 IGF1R IPO7 KHSRP KIRREL1 KRAS LNPEP LTBP3 MTDH NUDT21 NUP88 PAICS PLOD1 PRKDC PTPRK RNH1 RTCA SCAF4 SERPINA3 SGCD SLC35B2 SNAP23 SOSTDC1 SRSF10 ST13 SULT1A1 THBS1 TMED5 TMEM106B TTR TWF1

Column: mmc3.xlsx-RPE_biological_process-Unnamed_563
Genes (53): ABCD1 CAMK2B CAV1 CBX3 CHADL CNP DAAM2 DDT DLD DSP EFTUD2 FOXK1 GALNT2 GBP1 GDA GPRC5B HDAC2 HNRNPA0 HNRNPA3 HSPA4 ILK ISYNA1 KDM1A KPNB1 KRT2 LMAN1 LRPAP1 LRPPRC MAGI2 MFGE8 MYO1C NAXE NCAM1 NCSTN NUP155 PAFAH1B2 PDS5B PICALM POR PPIG PPT1 PRKCB PRPF3 PRPH PTPMT1 RPL26 SET SGTA SMCHD1 SRP54 TCERG1 TUBB WASHC4

Column: mmc3.xlsx-RPE_biological_process-Unnamed_564
Genes (53): ABHD16A ACSL4 APEX1 CAV1 CD46 CFL1 COG6 CRK CRKL CSRP2 CST3 CTSH DDX17 DHRS3 DYNC1LI2 ECHDC1 EFEMP1 EIF4A2 EXOSC4 G6PD GDI1 GNAS GSK3A GUK1 KDM1A KDSR KRT6A KRT7 MACROH2A1 NME1 NPM1 NUDT4 NUP133 NUP35 PDXK PPIH PPM1A PRKCD PSMD5 PTPRF RBP1 RPL27 RPS16 S100A7 SRSF5 STRAP TARDBP TMED10 UBE2N UQCRC2 WBP11 YWHAB YWHAZ

Column: mmc3.xlsx-RPE_biological_process-Unnamed_565
Genes (53): ACYP2 ANXA6 ANXA7 APEH AZGP1 CTBP2 DCAF1 ENO2 GALNT1 GDI2 GSTM2 H1-5 HLA-A IGFBP5 KRT16 MAT2A NAMPT NCAM2 NUP62 NXF1 PACSIN1 PAFAH1B1 PAK2 PARP1 POLDIP3 PPM1A PPME1 PPT1 PSMA6 PSME2 PTGR1 RAP1GDS1 RBM15B RPL13 RPL7 SCD5 SETD3 SF3A2 SNRPD3 SNX25 SNX4 SV2A TAGLN3 TFRC TGFB1I1 THOC1 TLN1 TM9SF3 TMOD1 TRA2A UGP2 YWHAZ ZFYVE16

Column: mmc3.xlsx-RPE_biological_process-Unnamed_566
Genes (53): AARS1 ACSS1 ARFGAP1 ASH2L BAX BGN CDK5RAP3 CSPG4 CTSZ DCLK2 DHCR24 ERMN ERO1A FN1 GFRA2 GGCX GLUL GSTP1 IARS2 ILK INSR KRT1 MACROH2A2 MAD2L1 MAN2B1 MAP4 MAPK1 MOSPD2 NPC1 NUP88 NUP98 NXN PAWR PC PGAM5 PLOD3 PRKCD PTN RAD21 RER1 RFLNB RPL30 RPL6 SDCBP SEMA3B SMARCA4 SNRPA SRR SUN1 TBCB THOC1 UAP1L1 UFL1

Column: mmc3.xlsx-RPE_biological_process-Unnamed_567
Genes (53): AARS1 ABCD1 ACSL4 ALDH1A3 ANXA5 BAIAP2 CUX1 DAG1 DDX17 DDX39B DDX3X DKC1 EEF2 EPHB3 FN3KRP GFRA2 GSK3A HNRNPA1 HPRT1 IK MFN2 NDUFAF1 NIBAN2 NOG PAFAH1B1 PCYOX1 PDXP PLAA PLGRKT PMPCA PPP3CB PRKCD PRKDC PTGIS RAB18 RAVER1 RBM25 RPL26 RTN4 SERPINB9 SNRNP200 SRCIN1 TGFB2 TMED4 TOLLIP TRIOBP TSPAN14 TUBB4B TWF2 UBR5 WARS1 XPO7 ZCCHC8

Column: mmc3.xlsx-RPE_biological_process-Unnamed_568
Genes (51): ABCE1 ABR ADSS1 ALDH1A3 BIN1 BST2 CBX8 CCDC47 CLU COG6 CPSF2 CTSH CYC1 ELOB EPS15 FOXK1 GSTO1 HAAO HDAC1 HDAC2 HTATSF1 IL33 KIF2A LAMB1 MSN NCEH1 NUCKS1 PAK2 PALM PLAA PPP1R9B PREB PSMF1 PTK2B RAC3 RBM25 RPL27 RPL7 RPS8 SIN3A SIRPA SNRPC SNRPD2 SUPT16H SYT17 TARS1 TMED7 TOP2B TTC7A TTR UBR5

Column: mmc3.xlsx-RPE_biological_process-Unnamed_569
Genes (51): AARS2 ACTN4 ANXA11 ARFGEF2 ARL3 ATP8A1 BCAT1 BCKDK BSG CDC73 CRYAB DDX17 DDX5 EHD1 EXOSC4 FASN FERMT2 FKBP1A FKBP3 FUBP3 GYG1 HCFC1 HDAC2 IWS1 MAP1B MBP MDK MLYCD MTDH MVP NFIC NUDT21 NUP153 NUP43 NUP62 PDCD6IP PFN2 PPP2CB PTK2B RAB5B RBM10 SAE1 SCAI SHMT2 SLC25A12 SLK SNRNP200 TMED2 TNFRSF14 TOLLIP WASL

Column: mmc3.xlsx-RPE_biological_process-Unnamed_570
Genes (53): ACTL6A ALDOA ALG12 AP1S2 ASH2L ATP6AP1 CAMK2A CAST CDC42EP4 CEBPB CLTC CLU CPPED1 CRYAB DHX9 DUSP3 EIF4G2 ELOB EPB41L3 FERMT2 GNPDA2 H1-10 HLA-B IDH1 KDM1A KHSRP LAMA5 MAPK3 MARK2 MBP NPM1 NRP2 NUP133 PAF1 PAFAH1B3 PARVA PDLIM7 PLOD3 PLXND1 PSMB6 PSMC5 PYGL RER1 SF3B2 SMU1 SOSTDC1 SRC SRRM2 STXBP2 TARDBP THOC2 TLN1 YWHAB

Column: mmc3.xlsx-RPE_biological_process-Unnamed_571
Genes (51): ADNP ALCAM BDH2 CAMK2A CAV1 CCN2 CRB2 CST3 CTSV DDB1 DDX18 DEK DPYSL3 DVL3 EIF4G2 EIF5 EPB41L3 FABP5 FLNA GOLGA2 GOLGA4 H1-5 HNRNPA0 HNRNPL HSP90AA1 LGALS3 LSM14A MACROH2A2 MAN2A1 MTOR MYO7A NME1 NUP93 PFN1 POLDIP3 PRDM16 PRG4 PYCR2 QPRT RAB18 RBM42 RBM47 RDH10 SERPINH1 SHMT1 STX8 SYMPK TCP1 TKT UBAC2 WFS1

Column: mmc3.xlsx-RPE_biological_process-Unnamed_572
Genes (52): ABCA2 ACP1 AKAP12 AKAP8L APEX1 BAIAP2 CACNA2D1 CAMK2D CELF1 CTSC DAAM2 DDX5 EPHB3 FIP1L1 GBP1 GLS GSPT1 GSTM2 GSTP1 HSD17B14 ITGA6 KRT2 MACF1 MAP2K2 NAPRT NAXE NUP210 PGM2 PLD1 POLR2G PPP1R9B PPT1 PRKCB PRPS2 RPL18 RPS8 RTN4 SEC61A2 SGTA SH3GLB1 SLC2A1 SNRPB2 SRSF4 STXBP1 SULT1A1 SUPT6H TCERG1 TPD52L1 UBE2N VPS13C YIF1B YWHAG

Column: mmc3.xlsx-RPE_biological_process-Unnamed_573
Genes (52): ABCA2 ABCC1 ALDH6A1 AP2B1 CAMK2B CAMSAP3 CDK5RAP3 CEBPB CPSF2 CTNNB1 CTNND2 DCTN1 DLG3 EFR3A EHD1 ELAVL1 EXOSC6 GDPD5 GNAS GSK3A ILK MAN2B1 MAOA MAPK3 MTA1 MYEF2 NFIX NME1 NPM1 NUP37 PABPN1 PAICS PDGFRB PDS5A PMVK PRMT5 PSME1 RAB38 RALY RPL4 SCRIB SERINC1 SERPINH1 SHMT1 SRSF3 TMED4 TPRN TYR UBXN4 USP9X WFS1 YBX3

Column: mmc3.xlsx-RPE_biological_process-Unnamed_574
Genes (53): AARS2 ABHD16A ANK2 BIN1 BRD4 BSG CCT2 CELF1 CLTC CREB1 CTNNB1 CTR9 DAG1 DCPS DDX17 EEF2 EFR3B FAF2 GAPDH GFUS GPI H1-0 HDHD5 HINT1 HMGA1 HNRNPR IFITM3 KDM1A KHSRP KRT8 LHPP MARK2 NCBP3 PACSIN1 PLPP3 PPA2 PRMT5 PRPF19 PSME2 PTPN11 RAB5A RAP2B RBM14 RPA1 RPL26 RPL37A SGCD SRSF4 TFPI2 TRA2A UGDH UROD YWHAG

Column: mmc3.xlsx-RPE_biological_process-Unnamed_575
Genes (51): ALKBH5 ARID1B ASRGL1 C3 CAV1 CCNA2 CD47 CDK5RAP3 CPSF1 DCPS EPHB2 FASN FBLN5 HNRNPF HSP90AA1 HSP90AB1 ISYNA1 ITIH5 JAM2 LAMB2 MARK2 MMP14 MYEF2 NAMPT PARK7 PKM PRELP PTN PYGB RAB14 RAB35 RAD21 RBM15B RBM4 RPL27 SBDS SIRPA SNRNP40 SUDS3 TARS2 TBL2 TMED2 TMED7 TPM1 TUBA1A UGDH USP39 VPS4A XRCC5 YBX3 YWHAZ

Column: mmc3.xlsx-RPE_biological_process-Unnamed_576
Genes (51): ABCA2 ATP6V1G1 CDH3 CSTF1 DAG1 DCLK1 DYNLL1 EPN1 FARSA FBLN5 GALK1 GTF3C3 HNRNPA1 HNRNPLL HPRT1 ILK KDM1A KRT17 LTBP1 MFRP MLYCD NAPRT NPEPPS NUDT4 NUP88 OTUB1 PAFAH1B1 PARP1 PCBP1 PCYOX1L PRKDC RING1 RPL21 RPL6 RPRD2 RPS16 RPTOR SART3 SEH1L SF3B1 SH3GLB1 SLC4A2 SNRNP200 SRR SRSF9 TRIOBP UBXN6 VASP WASL WDR5 YWHAB

Column: mmc3.xlsx-RPE_biological_process-Unnamed_577
Genes (52): ACSF2 AEBP1 ANXA2 AP2A1 AP2B1 ATP2B1 CAD CDC50A COLEC12 CPSF2 CTSZ CUL3 DCTN2 DDX3X DPYSL2 DSTN EGFR ELAVL1 EPB41 GLUL HBA1 HIP1 HSD17B4 HSPG2 IMPDH2 LIMS1 LLGL1 LSM4 MGP MYRIP OTUB1 PAFAH1B1 PHGDH PLAA PLXND1 PPL PRDX6 PRPF8 PTMA RAB2A RAB33A RFC5 ROMO1 SERPINA3 SF3B3 SMPD4 STRAP STXBP1 TGFB2 TRIM28 TSFM UGP2

Column: mmc3.xlsx-RPE_biological_process-Unnamed_578
Genes (51): ABCB6 AKAP12 ALYREF ASH2L CNN2 CPNE1 CPSF7 CREB1 CRMP1 CTSH DDX46 DKC1 DNAJC3 DSC1 EEF2 ERLIN2 FKBP1A GDI1 GNL3 HK1 HNRNPC IGFBP5 KRT2 LMOD1 LSM14A MAGI2 NCBP1 NCLN NDUFV1 NFIX NME1-NME2 NUDT21 NUP107 PACSIN1 PAK2 PDIA5 PLAA PPIH PSMD3 RBM39 RPL26 RTN4 SCAI SNX30 SPINT1 SRR STXBP2 SUPT4H1 TAPT1 TRAPPC1 XRCC6

Column: mmc3.xlsx-RPE_biological_process-Unnamed_579
Genes (51): ACSL4 ALDH3A2 ARPP19 C4A CAPZA1 CDC73 CNTN1 CPSF1 CSRP2 DLG3 DYNC1LI2 FUS GPI HSPA4 IFI30 KDM1A KHSRP MCCC1 MDK ME1 MFN2 MMP14 MRTO4 MTA2 MTDH NAGK NUDT16L1 NUP54 PFKM PICALM PPP2CB PRMT5 PTK2B PTPN11 PTPRF PYCR2 RAB35 RALY RPL27 RPLP2 SEMA4B SERPINA1 SMC1A SORCS2 SRC SRRM2 TAP1 TAX1BP3 TKT TOLLIP TRA2B

Column: mmc3.xlsx-RPE_biological_process-Unnamed_580
Genes (50): AKR7A2 ANXA2 ANXA3 AP1G1 ARL2 ATAD1 BASP1 CAB39 CDC50A CST3 CTBP2 CYP1B1 DDB1 DNM1L FARSB FERMT2 GOLGA2 GPX1 GSTO1 HCFC1 HMGCL HNRNPA2B1 HNRNPH3 HNRNPK MARK2 MBP MTX3 NDUFS1 NUP62 P2RX4 PAF1 PFN1 PLEC POGLUT3 POLDIP3 PPT1 PTN RAB14 RAMAC RPL21 RPL37A RPL7 SEC22B SMC1A SMPD4 SNRPA1 SNU13 SYP TMED10 TPR

Column: mmc3.xlsx-RPE_biological_process-Unnamed_581
Genes (49): ATIC ATP5PB BRD4 CAMK2A CAV1 CCAR1 CLTC COX5B CSPG4 DCAF1 DDR2 DDX5 DLG3 DNAJC3 FHL2 G6PD GNAI1 GPAA1 GPX4 GSPT1 GYG1 HSPB8 IGFBP5 IMPA1 LGALS3 NUP98 PDHB PIN1 POLR2G PPME1 PPP1R10 PRPF31 PRPF40A PSMC5 SGTA SMARCA4 SPINT1 SRP19 SRP9 SUPT5H TAP2 TCIRG1 TFIP11 TFRC TUBB3 TWF1 U2SURP VAPB ZYX

Column: mmc3.xlsx-RPE_biological_process-Unnamed_582
Genes (50): AGK AK5 ANXA1 ARID1A ARPP19 ASH2L CAT CCN2 CLIC4 CUX1 DBNL DPYSL3 DUSP3 ELAVL1 ERLIN1 FLNA GSK3A GSTP1 HNRNPD HNRNPM ITGA6 JUP KRT77 MAGI2 NCBP1 NDUFS3 NUP62 PARK7 PDS5A POLR2E PPM1B PPP2R1A PPT1 PRPF6 PRPS2 RBM14 RBM4 RPA1 SH3GLB1 SNX25 SRI SRSF1 STX8 SYNGR3 TOP2B U2AF2 UBE2L3 UBE2N WDR77 ZYX

Column: mmc3.xlsx-RPE_biological_process-Unnamed_583
Genes (51): ABCD3 ATP2B2 CAPG CPSF6 CREB1 CROCC CTBP2 CTNNB1 DDX3X EIF4H EPHB2 ERBIN EXOSC10 FARP1 FKBP4 GOLGA4 GSTM2 HINT1 HNRNPM HSPB1 INPP5K ITGA6 LAMB1 LLGL1 MAVS MFN2 NAPRT NCAM1 NDUFV3 NIT2 NTM PAICS PFDN2 PIP4K2C PLOD2 PPP2R1A PRKDC PRODH PRPF40A PTPN11 PYCR2 RIDA RPL13 RPL26 SDCBP SRSF10 USP9X WDR1 WDR33 WFS1 YWHAG

Column: mmc3.xlsx-RPE_biological_process-Unnamed_584
Genes (53): ACSF2 ACTL6A ACTN1 ANXA2 AP2B1 ARID1B ATIC ATP2B1 CREB1 CRKL CRMP1 CTSC CYRIB EFR3B F11R FASN FKBP10 GMPPB GOT1 GPAA1 GSTM3 HNRNPA1 HNRNPD HNRNPH3 ILF3 MYG1 NRP2 NUP62 PADI2 PAK2 PLD1 PLOD3 POLR2A PPP1CA PPP5C RAB33B RALA RANBP2 SCRIB SEC61A1 SIRPA SLC2A1 SMCHD1 SNRNP70 SPCS3 SSB TFAM THBS1 TM9SF2 TUBB4A WDR33 XRN2 YWHAH

Column: mmc3.xlsx-RPE_biological_process-Unnamed_585
Genes (52): ADAM10 ALYREF ANXA2 AP2B1 ASPSCR1 CAPN1 CAVIN1 CCAR1 COL4A2 CROCC CUL1 DCN DNAJC3 DPYSL2 FDXR FKBP1A FN1 FUBP1 GALE GDA HHATL HK1 ITM2C LAMA2 MAGI2 MARK2 NAT10 NES NMNAT1 PCBP1 PPP1R10 PRDX6 PRKCD PRKDC PRMT5 PRPF19 PTGIS RPL30 RPL31 SERINC1 SLC25A12 SLC27A2 SMARCA4 SMCHD1 SNAP23 SPATA20 SRSF7 SUPT4H1 THY1 TOLLIP WARS1 YWHAE

Column: mmc3.xlsx-RPE_biological_process-Unnamed_586
Genes (51): ACADM AGK ANK2 ANXA1 ATP1B2 ATP2B1 BSCL2 CCDC47 CKAP5 CLIC1 CLU COX5B CRKL CUL1 CUL3 DDX41 FARSA GPAA1 GPX4 HLA-B ILF3 IRF2BPL ITGA3 KDM1A LTBP1 NDRG1 NDUFV2 NPC1 PAK2 PARK7 PLD1 PPA2 PPP1R9A PPP1R9B PPP3CB PREB RBM4 RFC2 S100A9 SART1 SF1 SF3B3 SFRP5 SMARCE1 SPON2 SPTBN2 SRRM1 SSR1 TMEM109 U2AF2 UCHL1

Column: mmc3.xlsx-RPE_biological_process-Unnamed_587
Genes (52): ABCA2 ANXA6 APP ARFGAP1 CCAR2 CLSTN1 CLTC COL12A1 CREB1 DAD1 DCN DDX5 DHCR7 DVL3 DYNLRB1 EIF4A3 GLG1 GPI GPX1 HNRNPF HNRNPK LIG3 LRPPRC MAGI2 MRPS9 MTOR NPEPPS NXF1 PAFAH1B2 PAWR PGM1 PLRG1 PPIH PPP1R9A PRELP PRPF6 RAP2A RBBP5 RCC1L RDH10 RPL13 S100A10 SMCHD1 SMPD4 SRPRA STRAP SUCLG2 TBCD TTC7A UBAC2 YBX3 ZCCHC3

Column: mmc3.xlsx-RPE_biological_process-Unnamed_588
Genes (49): ABCA2 ALDH1L2 ANXA1 ARL3 BAIAP2 BUB3 CAT CNTNAP1 CPSF6 CRKL CTNNB1 CYB5R2 DDX23 DHX30 DUSP3 EEF2 FN1 FOXK1 GAPDH GDI1 GPX1 GTF3C1 H1-10 MACF1 MAN2B2 NCOR2 NOG NUDT16L1 NUDT5 PCDH7 PCNA PKP2 PLEKHA7 PLPP3 PLXNB2 PSMD5 RPL30 RPLP2 RRBP1 SFPQ SIN3A SNX12 TARS1 TOLLIP TXNL4A UAP1L1 UBE2L3 VASP ZC3H14

Column: mmc3.xlsx-RPE_biological_process-Unnamed_589
Genes (51): ALDOA AP1B1 ATP6V0A1 CAND1 CEND1 CLTB CLU COL18A1 CREB1 CTR9 ENTPD8 EXOSC10 FDPS FOXK1 H1-0 H1-5 HNRNPA2B1 IGF2BP3 KRT14 LMAN1 LONP2 LYZ MANBA MAP2K4 MAVS MIF NR2C2 NUP160 PFKL PLS3 PLXNB2 PNPLA6 POR PPP2R1A PRNP PTMA RAMAC RBM10 RBM17 RPL4 RTN4IP1 SBDS SEC61A1 SEMA4B SERPINB6 SRSF9 TFIP11 TMPO UBE2V2 USP9X ZC3H11A

Column: mmc3.xlsx-RPE_biological_process-Unnamed_590
Genes (48): ABHD14B ADD3 ADSS1 AHNAK AP2A1 ARID1B BANF1 BIN1 C2CD5 CAVIN1 CPSF7 DHCR7 DKC1 ELAVL1 EXOSC6 FASTKD4 FBN1 FN1 FOXK1 HNRNPLL HSP90AB1 HSPB1 IGFBP5 IMPA1 INPP5K IPO7 MAP2K4 MAPK1 MVP NDUFA12 NOS1AP NUP133 NUP205 OXCT1 PDHB PTGIS RAB10 RBM26 SF3B4 SMARCC2 SNX4 SRCIN1 STMN1 TKT TLN1 UBR5 USP39 WFS1

Column: mmc3.xlsx-RPE_biological_process-Unnamed_591
Genes (50): ADD1 ADSS1 AGRN ALDH1L1 ALDH3A2 ANK2 CAMK2B CD47 CERS1 CTSC DCTD DPM1 EFTUD2 EMILIN1 FBLN5 HLA-B HNRNPA0 HNRNPD HSD17B2 HSD17B4 IQGAP1 KRT1 KRT7 MAOB MAP2K4 MBD3 MTA1 MYEF2 MYH9 NDUFB1 NDUFS1 NUP153 NUP214 NUP93 PTPMT1 RAP2A RNH1 SERPINA1 SERPINB6 SLK SORBS2 SRSF1 SSB STXBP2 SYT17 U2AF2 USO1 VPS13C YWHAH ZDHHC5

Column: mmc3.xlsx-RPE_biological_process-Unnamed_592
Genes (48): ABCB7 AGPAT2 ALDH1A3 AP1S2 ATP6V1H DCAF1 DYNLRB1 EIF2B1 EIF4A3 FHL2 FLNA GFPT1 GOLGA2 HLA-A HMGA1 HSP90AA1 INPP5K IPO5 IPO7 ITGB4 MBOAT7 MTA1 NONO OPCML PARP1 PDK2 PDLIM7 PFKM PHF5A PIAS1 PPP1CA PRKDC PRPF19 PUF60 RPL13 RPL21 RPL4 SCRN2 SERPINB9 SNRNP200 SRCIN1 STRAP TMEM175 TNFRSF14 UBE2N UGGT1 USO1 WDR77

Column: mmc3.xlsx-RPE_biological_process-Unnamed_593
Genes (50): ADAM10 AMFR ANXA2 AP1S2 ARF5 BAIAP2 CBX8 CELF1 CERS1 CMPK1 COL5A1 CTBP2 DAD1 DDX17 DGLUCY EIF2B1 EIF4A2 ERLIN2 FUS GDI2 GLG1 GMPPB GPX4 GTF3C2 HNRNPH1 IL33 LAMA2 LIN7A LTA4H MFN2 MYO1C NDUFA5 NUP54 PFAS PLS3 PLXND1 PPT1 PRNP RAD23B RFLNB RPL31 SF3B1 SHMT2 SLC2A1 SMARCA4 SUPT16H TGFB2 THOC1 THOC2 TRA2B

Column: mmc3.xlsx-RPE_biological_process-Unnamed_594
Genes (48): AK5 ARFGAP1 ASPH BST2 C3 CAMSAP3 CDC73 COL4A2 CPNE1 CTBP1 DBNL DHX15 DLD DNM1L DPYSL2 EIF5 EPHB3 FKBP4 GFUS GTF3C5 HSD17B12 HSP90AA1 HVCN1 IGF2R IRF2BPL KDM3B KHDRBS1 MAGI2 MYBBP1A NUP107 NUP58 PAFAH1B1 PALS1 PARVA PLCD1 PPP1R9A PSMB6 RBM4 RPA1 RTCA SLC25A10 SURF4 TFRC TPM1 TSPAN14 USP9X VAPB ZC3H11A

Column: mmc3.xlsx-RPE_biological_process-Unnamed_595
Genes (48): ACTN4 ANKFY1 APEX1 BSG CACNA2D1 CBX3 CD151 CREB1 CRKL CUL1 CYC1 DSP ECHDC1 EIF3B ELN EPN1 EXOSC2 FAF2 FIP1L1 FUCA2 GAPDH GRPEL1 GTF3C4 HSP90AA1 IK NAPRT PDS5B PFN2 PIP PIP4K2C PPIG PPP2R5D PRDM16 PRMT5 RAB5B RPL18 SART1 SCRIB SERPINF1 SRPRB SSRP1 TOLLIP TRA2B UTRN VASP VCL YWHAQ ZCCHC8

Column: mmc3.xlsx-RPE_biological_process-Unnamed_596
Genes (49): ACSF2 ANK2 ATP2B1 BASP1 BSCL2 CCAR2 CELSR2 CHERP CRAT DBNL DHX9 EMILIN1 ENO2 GPAA1 GPX1 KRT18 KRT9 LAMA5 LIN7A LTBP2 MAPK1 MTA2 MYLK NEXN NFIC NME1 PABPN1 PARK7 POLR1C PPM1A PRPF3 PTBP1 PTK2B PTK7 RALA RFC1 RIDA RTN4 SEC22B SET SF3B1 SORBS3 TCIRG1 TCP1 THRAP3 TOP1 USP5 VMA12 WBP11

Column: mmc3.xlsx-RPE_biological_process-Unnamed_597
Genes (49): AP2M1 ASS1 ATP1B1 BGN CLU DDX23 DLAT DNAJC3 EXOSC4 FUS FXR1 GFM1 GFPT1 HIP1 HK1 HNRNPA2B1 HTATSF1 KRAS MACF1 MBP MDH1 MOSPD2 MTOR MTREX MYH10 NDUFA9 NUP37 PARK7 PARVA PLXNB2 POLDIP3 PPP2R5D PSME2 PSMF1 RHBDD1 RRAS RTCB SARNP SF3B4 SHMT1 SPTAN1 STRAP TARDBP THOC1 TP53BP1 TRAM1 TUBB3 VAMP3 WARS1

Column: mmc3.xlsx-RPE_biological_process-Unnamed_598
Genes (49): AARS1 AFDN AGK AP1B1 ARID1A CAMK2A CAT CCNA2 CDC42EP4 CELF2 CSTF3 CTSZ DBNL DCAF1 DDR2 FN1 GSPT1 HARS2 HSP90AA1 IGF2BP2 IL33 ILF3 IPO9 LONP1 MAGT1 ME3 MYH9 NAT10 NCSTN NDUFA6 NUDT4 PKM POR PRPS1 PTK7 QDPR RAD23B RER1 RPL4 RTN4 SBDS SETD3 SLC2A3 SMARCC2 SNRPA1 SRP54 TLN1 TMED2 YWHAB

Column: mmc3.xlsx-RPE_biological_process-Unnamed_599
Genes (50): AP2A2 ARID1A ATP8A1 BSCL2 CAPN2 CCN2 COTL1 CST3 CTSH DHCR7 EGFR EXOSC6 FARSB FLNB GPI GSTM2 HIP1 HNRNPA0 ILF2 LGALS3 LLGL1 LNPEP LSAMP MACROH2A1 MTDH MTHFD1 NCEH1 NUP98 OTUB1 PIN1 PIP4K2C PPCS PTK7 QKI RAB18 RAD23B RBM25 RDH5 RHOF SMARCA4 SRSF5 STXBP1 SUCLG2 TMEM38A TPM1 TSN UBA1 UGP2 USP39 XRCC5

Column: mmc3.xlsx-RPE_biological_process-Unnamed_600
Genes (49): ACSL4 BCAT1 C4A CLPTM1 CRMP1 CTR9 DYNLL1 EHD1 EIF3B ELOB EXOSC8 F11R FOXK1 GPX1 GSS GSTP1 GTF3C1 GUK1 HNRNPD HNRNPF LAMC1 MLYCD NIPBL NONO NUDT5 NUP155 NUP35 NUP58 PAF1 PDK2 POR PTGIS RBM15B RRP12 SERPINF1 SET SLC27A2 SNX25 SRC STIP1 SYNE2 SYNGR3 TALDO1 TUBB UBE2N UNC13D USP9X WARS1 ZMYND8

Column: mmc3.xlsx-RPE_biological_process-Unnamed_601
Genes (49): ABHD14B AP1G1 BIN1 CAV1 CLTC CSTF2 CTSZ DDX41 EPHB3 ERLIN2 FDPS HNRNPL HNRNPU IFITM3 IGF2BP3 IMPDH2 ITM2C MLYCD MOGS MT-ND1 NAXE NFIC NME1 PALLD PNPLA6 POGLUT1 PRKDC PSMD5 QKI RAB2A RAP2A RCC1 RIDA RPL18 RPL30 RPL6 RPL7 SCD5 SLC25A10 STRA6 TNFRSF14 TPM1 TPR UQCRC2 XRCC5 XRCC6 YWHAH YWHAQ ZMYND8

Column: mmc3.xlsx-RPE_biological_process-Unnamed_602
Genes (50): ABCD1 ACSS1 ADSS2 AK1 ALDH6A1 APP ASH2L ATP1B2 ATP6V1H CAMK2D CAVIN1 CD9 CLIC4 CSE1L CYC1 DDX3X DHX9 EIF2B1 ERBIN FASTKD4 GFRA2 GLRX3 GPS1 GSPT1 HNRNPAB HSD17B4 HYOU1 IGFBP5 IMPA1 JUP MACROH2A1 MAPK3 MATN2 MTA2 NDUFB10 NUP88 NXN PDIA5 PFAS PTBP1 PTP4A3 RNASEK RNPEP RPL7 SGTA SMARCE1 SMC3 THOC2 VCL WDR1

Column: mmc3.xlsx-RPE_biological_process-Unnamed_603
Genes (48): ABCA7 AKR1B1 C3 CBX8 CDC37 COL12A1 CPNE1 CTSH DCTD DCTN1 DDX46 DYNLL1 ELN EPHB2 ERH EXOSC6 FBN2 GALNT2 GFRA2 GGCX HNRNPA1 HNRNPC IGFBP7 KHDRBS1 KRT5 MAP2K4 MOCS1 MTA1 MYO1C NASP PDCD4 PDK2 PPL RAP1GDS1 RHBDD1 RTN4 S100A9 SCRIB SEC22B SIRPA SNRNP200 SNX12 TMED1 TMOD1 TTC7A UBR5 VTA1 ZYX

Column: mmc3.xlsx-RPE_biological_process-Unnamed_604
Genes (48): ADK AFDN ANK2 ANK3 AP2B1 ASH2L ATP1B1 CNN2 CYC1 DAB2IP DDX18 FKBP1A GDPD5 GFPT1 GFRA2 GSK3A GUK1 HDAC2 HMGA1 HSPG2 INPP5K ISCA2 KRAS KRT1 MT-ND4 NOG P2RX4 PAF1 PDK1 PDS5B PPA1 PPP2R1A PPP5C RAP2B RPL26 RRAS RTN4IP1 SHMT2 SIN3A SNAP29 SNRPD2 SRSF5 STT3B TIMM44 TRA2B UBR5 WDR1 XRCC6

Column: mmc3.xlsx-RPE_biological_process-Unnamed_605
Genes (50): ABI2 ALG12 CAPZA1 CEND1 COLEC12 CRYAB CYRIB DCN DCPS F11R FUBP3 GSTM3 GTF3C2 HDAC2 HNRNPM KRT19 KRT6B MAVS MCCC2 MIF MVP NCBP1 NDUFA5 PARP1 PICALM PIN1 PKM PLCD1 PPM1B PRDM16 PRPF3 PTGR2 PTPN11 RBM15B RPL37A SCAF4 SERPINA3 SF3A2 SFPQ SGCD SLC16A3 SPON2 SPTBN2 TFPI2 TFRC THBS1 TTR TUBB4B UFL1 YARS1

Column: mmc3.xlsx-RPE_biological_process-Unnamed_606
Genes (50): ADAM10 ADH5 ARF5 ATXN10 CAV1 CELSR2 CFL1 COL4A2 DBNL DYNC1LI2 EIF4G2 EXOSC4 FBN1 FOXK1 FXR1 GMPR2 GTF2I HDAC2 HSPB1 IARS2 JAM2 KPNB1 LLGL1 MSN NAMPT NIPBL PACSIN1 PADI2 PARP1 PICALM PLXNA1 PPA2 PSMF1 PTN PTPRK RFC2 RPL27 RPL6 SCAI SF3B2 SNRPD2 SNRPD3 SPCS2 STBD1 SYP TBCB U2SURP UQCRB WNT2B YWHAZ

Column: mmc3.xlsx-RPE_biological_process-Unnamed_607
Genes (51): AAMDC ACSL4 ADAR AP1G1 APEH ATP6V1C2 CAB39 CDK5RAP3 CROCC CSTF3 DDX39B EIF3B FERMT2 FKBP4 G6PD GFM1 GJA1 GLG1 GSK3A GSTO1 HNRNPAB IFI30 ILF3 IMPDH2 IRF2BPL KRT7 LAMA5 LMOD1 LYZ MAPK1 MYLK NUP62 PAFAH1B2 PDXK PPP2R5D PRPF8 PSPC1 PTDSS1 RAB14 SERPINB6 SHMT1 SLC16A3 SNRNP40 SPCS2 SRSF7 TGFB2 TPD52L1 TUBB4B UBA1 WASL YWHAH

Column: mmc3.xlsx-RPE_biological_process-Unnamed_608
Genes (51): ACAT2 AEBP1 ATP6AP1 AZGP1 CAMK2D CDK5RAP3 CFL1 CSRP1 DAG1 EIF4A2 FUCA2 G6PD GALK1 GTF3C3 H1-0 HHATL HNRNPA0 HNRNPA1 HNRNPK HNRNPU KIF2A LAMB1 LIPG MAD2L1 NFS1 NRP2 OPCML PIAS1 PPL PSMD5 PTK7 RPL26 RPLP2 RPS8 S100A13 SERINC1 SERPINH1 SLC25A1 SLC37A4 SPTBN2 SRSF10 SUPT6H TAGLN3 TARDBP TOP1 TRIM28 TUBB4A UGGT1 VPS54 WASHC4 WDR5

Column: mmc3.xlsx-RPE_biological_process-Unnamed_609
Genes (52): ABCE1 ATP1B2 BAX C2CD5 CAD CAT CDC73 CELF1 CFL1 CHERP COL4A2 CUL1 DAB2IP DDX42 EPB41L3 HMGCL JUP LNPK MIF MTOR MYH10 MYH9 MYO1D NUCKS1 PAFAH1B1 PARK7 PC PDLIM4 PLGRKT PPP1R10 PRDX6 PRMT5 PTMA PTPN11 RAB18 RALA RANBP2 RBM15 RFLNB RNH1 RPL7 S100A10 SAR1B SARS2 SRCIN1 TBL1XR1 TFAM UBE2K UBE2N WASL XRCC6 YWHAE

Column: mmc3.xlsx-RPE_biological_process-Unnamed_610
Genes (51): ABCB6 ALYREF ANXA1 APP ASH2L ATP6V1A CDK5RAP3 CLTA CPSF7 CRYAB CUL3 CYB5R1 DAD1 DAG1 DHX9 DPYSL3 EHD1 EPHB3 FHL1 FKBP4 FLNA GPX1 H6PD LONP1 MAGT1 MAPK1 MATR3 MDK MYO1C NCBP1 NCCRP1 NDUFA6 OC90 OTUB1 PLOD3 PPIB PPM1A PRKCD PSMA6 PTN PYGL RAVER1 RPL27 SCD5 SNX27 SUPT4H1 THBS1 TM9SF4 UGDH VAMP3 WDR33

Column: mmc3.xlsx-RPE_biological_process-Unnamed_611
Genes (48): ABCA2 ACSS1 ACTN1 ADAM10 AGA ATP1A3 ATP6V1D BSG BUB3 CDC73 CISD2 CLTC DAG1 DDX41 ENO2 EXOSC10 FBP2 GBP1 GCN1 HAAO ILF2 ITGA3 ITGA6 LSM4 MBD3 MCCC1 MTOR MYH9 NUP205 P2RX4 PFKM PFN1 PKM PLXNB3 PTPN11 PYCR2 RAB38 SERPINF1 SIN3A SLC2A3 SLC37A4 SPINT1 SRPRA SRSF7 SUCLG2 VPS13C VTA1 ZC3H14

Column: mmc3.xlsx-RPE_biological_process-Unnamed_612
Genes (51): AARS2 ALKBH5 AP1M1 BCKDK CCDC47 CCNA2 CNTNAP1 CPT1A CTNNB1 CTR9 DCTN1 DDAH2 DDX5 DHX9 DPYSL3 DSG2 FARSA HSPA2 IWS1 KRT77 LIMS1 LMAN1 NAGK NDUFS2 NEXN NMNAT1 NOG NUDT5 OTUB1 PABPN1 PGAM5 PHF5A PLRG1 PLXNB3 PPP5C PREB PSMA7 RCOR3 RIDA RPL21 SCAF4 SEC63 SNRNP200 SNX12 SRRM1 SUDS3 SUMF2 SUPT5H TFRC TMEM38A UBXN6

Column: mmc3.xlsx-RPE_biological_process-Unnamed_613
Genes (52): AARS1 ABHD14B AK5 AP2A2 AP2B1 APPL1 B4GALT7 C3 CCN2 CLSTN1 CNN1 CTR9 CTSV CYC1 DDX5 DKC1 DNM1L DUSP3 EIF4H EMG1 F11R FERMT2 GNAS GNPDA2 H1-0 IDH1 IMPDH2 INPP5K LIPG LSM14A MATN2 MSN MT-ND4 MTHFD1L MVP NCCRP1 NDUFA7 NDUFS6 PAFAH1B3 PARVA POGLUT2 PRKCD PSMD3 PSME2 PSPC1 PTP4A3 QKI SEH1L SPCS3 SUPT16H TWF1 UNC13D

Column: mmc3.xlsx-RPE_biological_process-Unnamed_614
Genes (50): ADSS2 ARID1B ATP6AP1 ATP6V0A1 BDH2 BSCL2 BST2 CAST CD47 CNTN1 CPSF1 CRMP1 CTBP1 CTSV CYP1B1 DCAF1 DCN DDB1 DDX3X EIF5 EPB41L3 FLRT3 FUBP3 GMPR2 HNRNPH3 HSD17B4 HSP90AA1 IQGAP2 KRT19 KRT8 LIMS1 LMNB1 NASP NAXE NUP43 PDGFRB PLPP3 PPP3CB PSAT1 PSMD5 PTPRK PYGB RPL30 SERPINA1 SRPRA SUGP2 SYMPK SYNGR1 THRAP3 WFS1

Column: mmc3.xlsx-RPE_biological_process-Unnamed_615
Genes (51): ACTN4 ADAR ADNP AIFM2 APEX1 CCAR1 CNTN1 COX4I1 CTSC CTSZ DCLK1 DNM1L DPYSL3 EIF4G2 FBLN5 FLNA GALNT2 GBA2 GGCT GPX4 GUK1 HACD3 HIP1 HNRNPA2B1 HSP90AB1 INSR MAN2B1 MTOR PARP1 PDK2 PIP PMVK PPM1G PPP2R5D PRPF19 RAB10 RPLP2 SARS2 SF3B2 SHMT2 SIN3A SRM SRSF5 TCERG1 TMED9 UBA2 UBAC2 UBE2K VAMP3 VCL WASHC4

Column: mmc3.xlsx-RPE_biological_process-Unnamed_616
Genes (49): ABCA2 ABCD3 AGPAT2 ATP6V1B2 BSG CLPTM1 DCLK2 DHRS3 DNM1L EPB41 ERO1A GFRA2 GLRX3 GUK1 IDUA ILF2 KRAS LHPP NPM1 NUP54 PABPN1 PARP1 PGRMC1 PKP2 PPA2 PRPF19 PRPF6 PRPF8 PSMA6 PTPRM PUF60 RPL37A RPS8 SCPEP1 SHMT1 SMC1A SNRNP70 SUN1 SYNGR1 TAP1 TGFB2 TMED1 TRIM28 TSPAN14 TWF1 WARS1 XRN2 YBX3 ZFPL1

Column: mmc3.xlsx-RPE_biological_process-Unnamed_617
Genes (47): ABCD1 ARPP19 ATAD3A C4A CAMK2B CAPN2 CDK11B COL5A1 COTL1 CPSF6 CPSF7 CRKL CTNNB1 CTR9 DNAJC3 EFR3B FDFT1 FUS GSTM3 GTF3C1 HSP90AA1 ILK NDUFB9 NME1 NMNAT1 PARK7 PARP1 PIN1 PLCD1 POLR2E PRPF31 PSME2 S100A10 SART3 SERPINH1 SNAP29 SUPT6H TARS2 TGFB2 THOP1 TMED5 TMEM38A TRA2A TWF1 UTRN VPS13C YBX3

Column: mmc3.xlsx-RPE_biological_process-Unnamed_618
Genes (51): AGRN AKAP12 ANXA6 ARFGEF2 ARID1B CACYBP CBX3 CDC73 CELF1 CTSZ DDX17 DSC1 EXOSC6 FIP1L1 FKBP4 GALK1 GBP1 GLG1 HECW1 HNRNPH1 IARS2 IPO5 LGALS3 MGP MIF MTA2 MYG1 NUMB NUP35 NUTF2 NXN PFKM PLP1 PMPCB POLR2E POR PPP1R9B PPP2R1A PRMT5 QKI RAD21 RPL21 RPRD2 SART3 SCARB2 SEC22B SLC12A2 SOSTDC1 SV2A TCOF1 UQCRB

Column: mmc3.xlsx-RPE_biological_process-Unnamed_619
Genes (51): ABCD1 ANK3 ANXA2 ANXA3 CRKL CTSH CYP1B1 DDR2 DHX15 DSG2 EIF4A3 ELAVL1 FLNA FN1 FUCA2 GFUS GNAS H6PD HNRNPM HPRT1 ITGA7 ITIH5 IWS1 MSI1 NOS1AP NUP107 NXF1 PHGDH PIAS1 POLR1C POLR2A PRDX1 PRKCB PRNP PRODH PSMD5 PTBP1 PTDSS1 PTPRM RPL26 RRBP1 RTN4 SERPINF1 SNRPD3 TGFB2 TPM4 TPR UGDH YWHAZ ZFYVE16 ZMYND8

Column: mmc3.xlsx-RPE_biological_process-Unnamed_620
Genes (52): ACAT2 ACOT7 ACTR1A ANXA2 ASPH CAVIN1 CCN2 COL18A1 CPSF2 CTSH DAD1 DHX9 DKC1 FN1 GAPDH GDPD5 GFAP GPX4 GRPEL1 GTF2I HLA-B ILK KRT85 MAPK1 MAPK3 NAGK NDUFC2 NME1 PAFAH1B1 PARP1 PDGFRB PKM PPIH PPP1R9B PTGES3 QPCTL RAB35 RIDA SARNP SGTA SHANK2 SPTBN2 SRRT SRSF10 TAPT1 TCERG1 TM9SF3 TSPAN6 TXNL4A VCL WDR33 ZC3H11A

Column: mmc3.xlsx-RPE_biological_process-Unnamed_621
Genes (51): ABCA7 CACYBP CDC50A CFL1 CGNL1 COX7A2 CPT1A DCTD DHCR24 EHD1 FARP1 FARSA FKBP4 GALE GPAA1 LAMC1 LMAN1 LOXL1 LRPAP1 MACROH2A2 MAGI2 MAOB ME1 MIF NPM1 NUCKS1 NUDT21 NUP62 PAF1 PFKL PLAA PPP1R9B PPP5C PRG4 PTGES3 RHOBTB3 RPL13 SAR1B SEC62 SGCD SLC25A1 SRSF7 TBCB TGFB2 TNFRSF14 UFC1 USP5 VEZF1 VPS4A ZCCHC8 ZFYVE16

Column: mmc3.xlsx-RPE_biological_process-Unnamed_622
Genes (51): AKAP8L APRT B4GALT7 CAPZA1 CAV1 CCN2 CHERP CRKL CRYAB CYB5R1 DCLK1 EMILIN1 FAF2 GLUL GSTO1 HNRNPL IGF2BP3 IGSF8 IMPDH2 LTBP1 MACROH2A1 MAPK1 MTHFD1L MYH9 NAPRT NCAM1 NDUFV3 NENF NFIX NIBAN2 NR2C2 PLIN3 PMPCA PSMF1 PTPRM RALA RPS16 SCRIB SF3B4 SF3B6 SFPQ SLC25A4 SMARCA1 SNRNP70 SRRM1 SRRM2 SRSF9 TCIRG1 TRA2A TUBB WARS1

Column: mmc3.xlsx-RPE_biological_process-Unnamed_623
Genes (52): ACSL4 ALDH1L1 ANXA6 ATP5PB CD151 CDC37 CDC73 CRKL CRMP1 DCN DDB1 DNAJC3 EEF2 ENO2 EPS15 F11R FDFT1 GFPT1 HNRNPDL HSP90AB1 HTATSF1 HYOU1 IGF2R IGFBP5 KHSRP KRAS KRT1 LIG3 LTBP2 MAVS MTDH MYH9 MYO7A NES NUCKS1 NUP155 PGK1 PTPRD PYGL RAB18 RAD21 RPL7 SFPQ SGTA SHANK2 SMCHD1 SNX25 SPATA20 SRI SYP TJP1 TMOD1

Column: mmc3.xlsx-RPE_biological_process-Unnamed_624
Genes (49): ADAR ARFGEF2 ATP6V1D ATP8A1 CDC37 CDC42EP4 CDC73 CELF2 CST3 DAB2IP DHX9 ELOB EPS15 ERBIN FLNA FN1 FOXK1 GFPT1 GGCT GSK3A GYG1 HDAC1 HDGF HK1 HSD17B14 ITGA3 MAPRE3 MMP14 MYH14 NIPBL PCNA PGAM5 PHC2 POLR2A POLR2G PPL PPP1R9B PTK2B RAD23B RBM26 RCN1 RPLP2 SFPQ SSB ST13 TIMP3 TSC22D4 UBE2M WDR77

Column: mmc3.xlsx-RPE_biological_process-Unnamed_625
Genes (50): ABCD3 ATP2B3 CAV1 CCN2 CHADL CPSF1 DCN EGFR EHD1 EXOSC2 GFPT1 GJA1 GPAA1 GSK3A IGFBP5 ILF3 MFN2 NAT10 NIBAN1 NR2C2 NUDT21 NUP153 OSTF1 PABPN1 PDHA1 PDS5A PLOD1 PPME1 PTPN11 PTPRK RAD23B RBM10 RCC1L RHOF RPL30 RPL31 S100A7 SET SLC12A2 SMC1A SRC STIM1 SULF1 SYT17 TM9SF4 TRIM28 TWF1 WASL WTAP YWHAQ

Column: mmc3.xlsx-RPE_biological_process-Unnamed_626
Genes (49): ADAR ADSS1 AP1M1 APEX1 ATIC CAB39 CAPG COL18A1 CRB2 CYP1B1 DDT DHX9 DLD EDC4 FLG FSCN1 GFRA2 GMPR2 GNAO1 GPRC5B GRWD1 GSTP1 HCFC1 HINT1 HNRNPDL HNRNPU MTAP NAXE NDRG1 NDUFS5 NONO NSDHL PPP1R7 PRPF31 PSME2 PTN RAD23B RRP12 SLC27A2 SNX12 SRR TBCD TFPI2 THBS1 TPM1 TUBB4B VAMP3 YKT6 YWHAB

Column: mmc3.xlsx-RPE_biological_process-Unnamed_627
Genes (49): ADAM10 ALDOC CACYBP CAMK2A CAMK2D CARS1 CDH3 COX4I1 CRK DDX3X DHCR7 EHD1 FASN GDA GMFB GOT1 GPI HNRNPA1 HSD17B12 HTRA1 IDH1 IGF2BP3 MACROH2A2 MTA1 MYOF NAMPT NCAM1 NUP210 PKP2 PLEKHA7 PMVK PPP2R1A PRDX1 PSMC5 PSMD5 PSME2 PYGB RAB14 RPL18 S100A9 SERPINB6 SF3A3 SPINT1 SPON2 SRP14 TRAPPC8 UBR5 XRCC5 XRCC6

Column: mmc3.xlsx-RPE_biological_process-Unnamed_628
Genes (48): ACSL4 ARL3 CLTC CTSZ DCD DDR2 DES FASTKD4 FUBP1 GCN1 GSTP1 GTF3C2 HDAC2 HNRNPM IQGAP1 IQSEC1 IRF2BPL KRT14 KRT77 LHPP MACROH2A2 MANBA MAPK3 NME1-NME2 NUP37 NUP93 PCBP1 PLS3 PRDX6 PTPRM RPA1 SBF1 SEC63 SHMT2 SIRPA SRCIN1 SSRP1 STXBP1 TBCD TECR THY1 TIAL1 WASL WDR77 XRCC6 YWHAE ZC3HC1 ZCCHC3

Column: mmc3.xlsx-RPE_biological_process-Unnamed_629
Genes (48): AASDHPPT ABCD1 ACADM ADD3 AEBP1 CCN2 CDK11B CERS1 CNN2 CPM CRYAB CTSC CUL3 DCTN2 DUT EPHB2 FERMT2 FKBP1A GATAD2A GSTO1 HSP90AA1 IRF2BPL KRT2 MAOA MYO1C NUP133 NUP43 PDLIM3 PDLIM5 PGRMC1 PHGDH PICALM PLOD1 PRDX2 RDH10 RIDA SF3B3 SIRPA SNRPD3 SORBS2 SRSF3 STXBP1 TARS2 TMOD1 UQCRC2 WDR33 WDR5 ZMYM2

Column: mmc3.xlsx-RPE_biological_process-Unnamed_630
Genes (48): ABCD1 ADAR ANK2 AP2A1 ASH2L ATP6AP1 CAPZA1 CAT CNTNAP1 COL4A2 CXADR DAB2IP EPB41L3 FKBP1A GALK1 GDI1 HDAC1 HNRNPC HSPG2 KDM1A MAN2A1 MAPK1 MTA2 NPC1 NUTF2 OXCT1 PDLIM5 PDLIM7 PFN2 PGAM1 PLGRKT PLXNA1 POLR2G PPIH PTPRF RFC1 RNH1 RPL4 RPRD2 SF3B1 SNRPD2 SRRT SRSF4 SRSF7 STXBP2 TMEM109 VPS4A WNT2B

Column: mmc3.xlsx-RPE_biological_process-Unnamed_631
Genes (48): ATP5PB CTSH DHX15 DLAT DPYSL3 DSG2 DYNLRB1 EIF4A3 G6PD GOLGA4 H6PD HSD17B2 INSR ISCA2 KDM1A LONP1 LONP2 LTA4H MFAP2 NAE1 NASP NUDT16L1 NUTF2 P2RX4 PGM1 PGM2 PHGDH PLD1 PLP1 PPT1 PSMD3 PTPN11 RAB14 RBM14 RBM15 S100A7 SEC61A1 SERPINA1 SERPINH1 SLC25A1 SORBS3 SRC SRRM1 SRRT SULF1 SUPT4H1 SYP UBAC2

Column: mmc3.xlsx-RPE_biological_process-Unnamed_632
Genes (49): AP2B1 ATP6V0A1 ATP6V1G1 CELF1 CLIC1 CSPG4 CTSH DCLK1 DDX18 DKC1 EIF2B1 FECH FIP1L1 FLNA GAP43 HINT1 ITGB4 JAM2 MYLK NAGK NCOR2 NR2C2 NUP107 NUP205 NUP214 PALS1 PDXP PEF1 PFKL PFN1 PLPP3 PPP2CB PRELP PTGIS PTN QDPR RAD23B RALA RAMAC RBM15 S100A9 SCRIB SDCBP SMCHD1 SRSF5 TARDBP TOP1 TSPAN14 YIF1B

Column: mmc3.xlsx-RPE_biological_process-Unnamed_633
Genes (49): AARS1 ABCA2 ANK2 CAD CAT CDK5RAP3 CSNK1G2 CTNNB1 DBNL DDX5 DHCR24 DKC1 FARSB FHL1 FLNA FMNL2 FOXK1 GBP1 GLG1 HNRNPA1 HNRNPK IK ITGA3 ME1 MTOR MYH10 MYH9 NDUFA8 NME1 NR2C2 PACSIN1 PAF1 PDHB PPP1R9B PTPRF RAB35 RAP2A RBM15B RNMT ROMO1 SGTA SRP9 TFIP11 THBS1 TIMM44 TPM1 TYR UBAC2 USP39

Column: mmc3.xlsx-RPE_biological_process-Unnamed_634
Genes (48): ADAM10 ADD1 AKAP12 COG6 COL11A1 CTNNB1 DAG1 DCPS DLD DUSP3 ELAVL1 ELN ENTPD8 FKBP3 FLNB FXR1 GOT1 GSTO1 HNRNPL KRAS LONP1 MBOAT7 MOG MRAS MYLK NCAM1 NIPBL NUP88 PACSIN1 PDGFRB PPP5C PRKCB PRKDC RBM10 RCC1 RPL21 S100A11 SARNP SEMA3B SLK SMC3 SNRPA SNX30 SPINT1 SRSF9 SYNPO TBCB U2AF2

Column: mmc3.xlsx-RPE_biological_process-Unnamed_635
Genes (49): ADSS1 ANXA1 ANXA2 ARID1B ATP5PB ATP6AP1 BDH1 C1orf35 CDC50A CDH3 CEBPB DCN DDX41 DLG3 EIF5 FDFT1 GTF2I HNRNPU HSP90AB1 ILF2 KIF2A KPNB1 LAMC1 LOXL1 LRPPRC MATR3 MYLK NCCRP1 NRP2 NSDHL NUDT4 PLIN3 POLDIP3 PSMA7 RAB14 RAB38 RPL13 SEMA3B SGTA SRCIN1 SSB SUDS3 SYNE2 THOC2 TMEM175 TSFM UNC13D WFS1 ZNF207
